Paper: PMC2100376
Source: Rummagene, which extracts columns of genes from supplementary tables. Genes are given as human symbols even where the study used another organism, and not in the table's order.

Column: pntd.0000086.s001.doc-0-Supplementary_Table_1
Caption: hrs and 124 at 72 hrs (a total of 132 transcripts representing 124 genes; **Table S1**)  HepG2 Microarray Gene List. List of HepG2 transcripts (n = 132), identified as differentially expressed by SAM analysis, in response to dengue virus TSV01 compared to heat inactivated virus 48 and 72 hours post infection. Transcripts are placed in groups according to biological processes. qV is the SAM calculated q value for each gene (following SAM significance selection based on a Delta value calculated from the variance between the sample sets, see Material and Methods). F.C. indicates fold change. “-” represents no significant change. Genes selected for real-time PCR validation through a TaqMan low density array (TLDA) platform are indicated by a tick.(0.28 MB DOC)  Click here for additional data file
Genes (86): AGR2 ATF3 ATP6V1B1 B2M BHLHE40 BIRC3 BST2 BTBD2 BTG3 CATSPERB CCL4 CCL5 CHEK2 CITED2 CNN1 CXCL11 CXCL8 DAAM1 DHX58 DNAJB1 DTX3L EGR1 GADD45A H1-2 HERC5 HERC6 HEY1 HSPA1B IER3 IER5 IFI44 IFI6 IFIH1 IFIT1 IFIT2 IFIT5 IFNB1 IGFBP6 IRF9 ISG15 ITGB3 KRT17 KYNU LPIN1 LRRN3 MX1 NFKBIA NFKBIB OAS1 OAS2 OAS3 OASL OPTN PARP14 PLK2 PMAIP1 PSMB9 PTTG1 RAB27A REC8 RGS2 RIGI RND1 RNF213 RRAD RTP4 RUNX2 SDCBP SHB SP110 SPAG9 STBD1 SUMO2 TCEAL9 TES TNIP1 TOP1 TRANK1 TRIM69 TSPYL2 TULP3 UBE2L6 USP15 USP18 VIP ZC3HAV1
